Paper: PMC11134309
Source: Rummagene, which extracts columns of genes from supplementary tables. Genes are given as human symbols even where the study used another organism, and not in the table's order.

Column: mmr-30-01-13251.nxml-Table_III-Unnamed_1
Genes (23): APOL2 ATP1A4 CCL2 CCL20 CLEC4E CRLF1 G6PC2 INS ITIH4 KLHL3 MUC20 MUC6 NPHS1 PPY REG1B SERPINA10 SLC40A1 SLC9B2 SPX TNFRSF8 TRPV6 UMOD WNK3
